Paper: PMC6048413
Source: Rummagene, which extracts columns of genes from supplementary tables. Genes are given as human symbols even where the study used another organism, and not in the table's order.

Column: Data_Sheet_1.docx-0-Nearest_Gene_s
Caption: The rs**1**  Click here for additional data file
Genes (109): ABHD2, ACSS3, ADAMTS6, ADGRG1, AHSP, AKR1D1, AKR1E2, AMY1C, ANKRD45, APBA2, APOBEC3A, ARHGAP10, ATG10, ATG4C, ATM, BBS9, C8orf33, CACNA2D2, CBLN2, CDH13, CDH8, CEMIP2, CLIC5, CLMP, CLYBL, CNTN3, CRB2, CTNNB1, CTNND2, DENND2C, DLX3, DOK5, EPB41L3, EPHA3, ERLIN1, ETAA1, EXO1, FAM90A26, FBXL4, GATA5, GNAI1, GRID2, GRXCR2, GSDMC, HAPSTR1, HPGDS, HS2ST1, HTR1B, ID2, IGF2BP1, KCNIP4, KCNT2, KHDRBS3, KYAT3, L3MBTL4, LAMB4, LINGO2, LRP2, LRRC4C, LZTS1, MAGI3, MAP3K7, MBIP, MINDY3, NCK1, NENF, NEURL1, NFE2L3, PAPPA2, PCDH18, PCDH7, PDZRN3, PLCG2, POLR3F, PPFIA2, PPP2R2B, PPP2R3A, PRDM9, PRP4K, RAB12, RAB28, RAX, RCSD1, REEP3, RNF141, RNF41, SGK1, SH3BP4, SLC30A5, SLC6A15, SMYD3, SOX11, SPATS2L, SPRY2, ST6GAL1, STAMBP, THEMIS, TMTC2, TWIST2, TYR, TYRP1, UBE3B, UNK, USH2A, WWOX, ZFYVE1, ZNF438, ZNF800, ZP4
